Paper: PMC10537467 (part 1 of 2)
Gene lists read by software from the paper's tables and supplementary files (Rummagene). Names were converted to human gene symbols, whatever the organism studied; row order is not kept.

Column: 40478_2023_1639_MOESM4_ESM.xlsx-0-gene
Caption: characterized using two techniques. Jaccard analysis to compare ST cluster marker genelists (Additional file **4**)  Additional file 4: Spatial transcriptomics cluster marker gene lists
Genes (10): APOD, NAP1L1, GPM6B, HSP90AA1, ITGB8, SAMHD1, LHFPL6, DST, AHNAK, CYP1B1

Column: 40478_2023_1639_MOESM4_ESM.xlsx-1-gene
Caption: characterized using two techniques. Jaccard analysis to compare ST cluster marker genelists (Additional file **4**)  Additional file 4: Spatial transcriptomics cluster marker gene lists
Genes (193): WARS1, LAMB1, NLGN4X, CALM1, CAPS, HLA-C, ZNF503, CSRP1, ENDOD1, RDX, HSBP1, APOD, LAMA4, TMBIM6, SCARB2, PRIMA1, CCND1, ANGPTL7, NR2F2, PRKCA, ITPRIPL2, OLFML3, SOX8, LMTK1, LAMA2, MCAM, SORL1, ADCY6, IGFBP2, SHH, PDGFA, ACTG1, CMTM3, ANXA1, APP, PAMR1, B2M, HLA-DRA, CHL1, EGFL8, COL8A1, RELN, NRXN1, HLA-DRB5, VWA1, MPZ, HMGA1, AP1S2, HLA-DRB1, THBS2, PCBP1, ACTN4, YWHAB, NCAM1, PRKAR1A, ABCA8, SAMHD1, GAP43, H3-3B, DST, SOX2, TMED10, TMOD2, CD59, CX3CR1, LGI4, MATN2, STARD13, HSP90B1, KHDRBS3, GAS2L3, PDLIM4, A2M, PKIG, EID1, MBP, TNS3, PABPC1, SDC4, RDH10, IFNGR2, METRN, RAC1, TUBA1A, CDH19, GNG12, SCN7A, COTL1, CCND2, SPRY4, L1CAM, MICALL2, ACTB, CXXC5, GFRA3, PMP2, CD74, AHR, HLA-DQB1, LHFPL6, CTNNA1, CADM4, FGFBP2, QKI, ITIH5, SDC3, LMO4, APLP2, GPR155, PLAT, LAMC1, MIA, PLEKHA4, GATM, ITGAV, NID1, FN1, CAP1, LPL, MDK, GNG2, VIM, IL34, TTC3, ITPRID2, IFI6, S100B, ANKH, SNCA, BMP8B, HSPA5, RCAN1, CDKN2A, TUBA1B, CNP, CDKN2B, PGRMC1, PSAP, PMEPA1, HLA-DPA1, DUSP6, ETV1, C1orf198, SEMA3B, CYP1B1, TNFRSF19, PLP1, ITGB8, PRNP, CLIC4, LUM, GAS7, PROS1, FOXD3, NTM, HLA-DPB1, C1QB, NUCKS1, ARPC1B, GRIK3, BTG1, CST1, KCNMB4, CANX, BACH1, ZEB2, CELF2, OLFML2B, CADM1, CTNNAL1, SCD, IGSF1, ARHGAP15, MARCKS, CD9, CNN3, AFAP1L2, SERPINE2, MAGED2, ERBB3, SYT11, ZCCHC24, TSPAN11, ITM2C, FSTL3, DAG1, SET, GPM6B, HSPA12A, SPARC, PMP22, SOX10, KCTD12

Column: 40478_2023_1639_MOESM4_ESM.xlsx-2-gene
Caption: characterized using two techniques. Jaccard analysis to compare ST cluster marker genelists (Additional file **4**)  Additional file 4: Spatial transcriptomics cluster marker gene lists
Genes (200): SEPTIN9, IFI27, RPS3, EGR1, SERF2, RPS11, GNB2, SSR4, PHLDA3, EMILIN1, LMNA, PLTP, COL18A1, S100A6, FAU, VWA1, S100A11, ADIRF, RPS5, CLU, FBLN2, SELENOM, NRP2, FAM20C, GPX4, PHLDB1, PCOLCE, FN1, TRIB2, LZTS1, SERPINA3, LTBP4, JUN, ANKH, CD74, LY6E, FSTL3, C1S, ACTG1, RPL8, PHLDA1, CSRP1, SERPINF1, GSTP1, RHOC, ELOB, RPS15, VPS28, CEBPD, NR4A1, PI16, CYP1B1, RNASEK, CCN1, PDLIM4, P4HB, CADM4, IFITM3, PPIB, LTBP3, MIF, LUM, CMTM3, MRAS, BSG, CCL2, LRP1, PAMR1, SLC2A1, IGFBP6, RPLP1, DAG1, RAB34, TNFRSF1A, GJB2, MICALL2, MXRA8, THBS4, SQSTM1, SDC4, RPS2, EIF4A1, GPC1, COTL1, S100B, MPZ, APOD, PKDCC, FOXS1, KIAA1755, GPC3, PRMT1, CFL1, TGFBI, ARPC1B, VIT, TMSB10, EDF1, PSAP, THBS1, CLDN1, CAPNS1, RPL35, CPXM1, LGI4, RPS28, TSPAN11, PDGFRB, TLE5, EIF5A, SERPING1, RPS9, SEC61A1, VIM, OAF, RPSA, WARS1, ARHGDIA, ZYX, RPS26, NES, OLFML3, FUS, TNFRSF12A, ALDH1A3, SRM, LGALS3BP, EGR3, NGFR, A2M, METRN, SOX8, RPS14, THBS2, TPM4, PFN1, TNXB, RPS19, RPL41, RPL3, FLNA, RARRES2, ENG, CALR, TXN, TIMP1, ANGPTL7, ECM1, HLA-DPA1, C12orf57, NDRG1, CDC42EP5, RPL18A, GSN, TAGLN2, ITGB4, ADCY6, LGALS1, RPS10, TIMP2, NDUFA11, CAPN5, RPL18, IGFBP4, PTMS, CST3, SEMA3B, PTGDS, ENO1, IFITM2, PER1, HSPA5, CAVIN1, ISLR, EFNB1, FTL, RPL10, CD63, FGFBP2, PTCH1, COL20A1, FZD2, IGFBP2, CDKN2A, RPL28, HMGA1, ACTB, CAVIN3, CD81, MMP2, FTH1, MIA, COL6A2, OLFML2B, RPL36, PLD3, NCOR2, SERPINH1, MYL9, C1R

Column: 40478_2023_1639_MOESM4_ESM.xlsx-3-gene
Caption: characterized using two techniques. Jaccard analysis to compare ST cluster marker genelists (Additional file **4**)  Additional file 4: Spatial transcriptomics cluster marker gene lists
Genes (30): DIO2, FBLN1, CXCL14, COL14A1, COL3A1, IGFBP5, THY1, COL1A1, ZFP36, BGN, EMP1, SPARC, FOSB, CCDC80, S100A4, ELN, FOS, SFRP4, COL1A2, DUSP1, JUNB, COL6A1, SPON2, IGFBP7, COL15A1, EFEMP1, COL6A3, CCN2, SELENOP, MGP

Column: 40478_2023_1639_MOESM4_ESM.xlsx-4-gene
Caption: characterized using two techniques. Jaccard analysis to compare ST cluster marker genelists (Additional file **4**)  Additional file 4: Spatial transcriptomics cluster marker gene lists
Genes (49): DCN, SOD3, CXCL14, S100A4, SVEP1, COL1A2, RPS15A, CXCL12, COL3A1, DPT, JUNB, TPSB2, CD99, CRIP1, RPS24, RPL37, CCL21, FBLN1, CCDC80, COL15A1, RPS26, CFH, SELENOP, RPL34, IGFBP5, LSP1, S100A10, RPS23, PCOLCE, COL6A1, CPE, RPL32, S100A13, ELN, THY1, COL6A3, RPS27, MXRA5, TFF3, MGP, RPL18A, CFD, MFAP4, RPS8, PLAC9, RPL23A, COL1A1, RNASE1, COL6A2

Column: 40478_2023_1639_MOESM4_ESM.xlsx-5-gene
Caption: characterized using two techniques. Jaccard analysis to compare ST cluster marker genelists (Additional file **4**)  Additional file 4: Spatial transcriptomics cluster marker gene lists
Genes (297): DNAJA4, ASB5, PDLIM5, RAMP1, NDUFV2, S100A4, TNNT3, NEXN, NRAP, NFE2L1, RPS5, RPLP1, RPL14, MYOZ2, PRDX2, PYGM, ATP5F1D, MT-ND3, FAM240C, RPL3L, FLNC, HSPB7, CKM, NDUFS7, MAP3K20, FXR1, COX6A2, DUSP1, UQCRH, DLK1, EEF1A2, MYOM3, MYOZ1, RPS8, SGCA, TNNC1, TCAP, SYNPO, EIF1, CASQ2, ANKRD2, PGAM2, SRL, HSPB2, ATP5MG, UQCRQ, CFL2, MYBPH, CACNB1, YBX1, COX7A1, NDUFB7, LDB3, RPL37A, MYL2, DPT, RPS24, RPL37, RBM24, CORO6, DES, RPL24, CFD, ATP5MJ, UQCRFS1, RPL35, IDH2, PHPT1, RPL32, PDLIM3, RPL12, OGDH, STAC3, LMOD3, RPL23A, NDUFA1, ATP5F1A, SLN, RPL19, KLHL40, ENO3, MRPL33, PPP1R27, AOPEP, MYH2, COX6B1, TRIM54, PADI2, MEF2C, RPL39, FXYD1, UBA52, HSPB6, PACSIN3, MYH7, EXOSC7, ALPK3, RPL9, MYOM2, RPS12, HSPB8, EIF1AY, MT-ND1, MT-ND5, NDRG2, TNNI1, MYH7B, COX6C, TPM3, CMYA5, PTP4A3, COX7B, MT-CO1, ACTC1, PPP1R1A, ANK1, MT-CYB, BIN1, MGST3, ATP5MC3, NDUFS5, LDHB, NEB, MYL12A, EHBP1L1, UQCR10, ATP2A2, RPL10, SLC25A3, RPS27A, OTUD1, STRIT1, COQ8A, TPM2, MT1X, ATP5IF1, MYL3, GAMT, CKMT2, ATP5MF, NDUFB1, LDAF1, ECH1, OBSCN, RPL13, SVIL, TTN, RPS27, MT-ND4, MT2A, LMOD2, HSPB1, UQCR11, NDUFB4, GAPDH, RPL30, RPL4, SEMA6C, RPS18, NDUFB9, ATP5PO, RPL29, ATP1A2, GYG1, ATP1B1, ABLIM1, EEF1G, S100A1, MRPL41, TNNT1, TXLNB, CASQ1, ACADVL, PDE4DIP, RTN4, TUBA4A, GPX3, MUSTN1, CKB, MT-ATP6, ATP5MC2, APOBEC2, MTLN, PLN, CYB5R1, HADHB, FABP3, NDUFA3, YBX3, RPS23, HCFC1R1, TCEA3, MYH3, ALDOA, ATP5F1B, AK1, ACTA1, RPS26, TNNC2, HSPB3, PKIA, MT-CO3, NDUFV1, XIRP1, RYR1, FHL1, UQCRB, MT-ATP8, ATP5ME, ZNF106, RPS13, RPL38, MB, HSPA1A, TPT1, COXFA4, COX4I1, FITM1, MT-ND2, RPS15, MAP4, UQCRC1, GNAS, NDUFS4, NDUFC1, MYF6, IL32, RPL13A, MT-CO2, AMPD1, ATP5PF, RPL10A, RPS29, RPL41, TOMM7, MYL11, ACTN2, RPS15A, ANKRD1, BAG3, MYOT, HRC, COX5B, CSRP3, MYL6B, SYNPO2, COX8A, NDUFB11, CXCL14, TMEM38A, NDUFB2, RPLP0, COX7C, PFKM, SLC25A4, PPDPF, RPL11, CRYAB, S100A13, ACAT1, NDUFA13, RPS14, EEF2, ATP5PD, RPS2, BTG2, UGP2, TNNI2, SH3BGR, LMCD1, MT-ND4L, COX5A, ATP5MK, RPL26, MYL1, RPS20, LIMCH1, TRDN, ABRA, CA3, KLHL41, RPS28, SMPX, MYOM1, ID1, CYC1, TIMM8B, CHCHD10, XIRP2, ATP5F1E, NDUFB10, RPS25, RPL18A, RPL8, MDH1, NDUFAB1, MYBPC1

Column: 40478_2023_1639_MOESM4_ESM.xlsx-7-gene
Caption: characterized using two techniques. Jaccard analysis to compare ST cluster marker genelists (Additional file **4**)  Additional file 4: Spatial transcriptomics cluster marker gene lists
Genes (77): ID3, JUNB, MYL9, ECSCR, SPARCL1, TXNIP, IGFBP3, EGFL7, ELK3, HLA-E, ID1, NPDC1, PECAM1, BCAM, SNCG, ENG, CRIP1, EPAS1, VWF, GUK1, MMRN2, RPS2, CD93, TSC22D1, ACKR1, ETS2, RAMP2, TAGLN, NOTCH3, DUSP1, GNG11, SOX18, IFITM3, SPRY1, RPS19, ADIRF, PDLIM1, ADGRL4, CLU, ADAMTS1, RPS18, IGFBP4, RGS5, B2M, CCDC3, CD34, PODXL, CAV1, STOM, KLF2, CLDN5, RPS6, DSTN, PLVAP, HLA-A, AQP1, TINAGL1, RAMP3, ZFP36, CCL14, TM4SF1, ESAM, HLA-B, RPL3, EMCN, ACTA2, IFI27, IFITM2, MYH9, COL18A1, CRIP2, FLNA, A2M, MYH11, ADAM15, C11orf96, IGFBP7

Column: 40478_2023_1639_MOESM4_ESM.xlsx-8-gene
Caption: characterized using two techniques. Jaccard analysis to compare ST cluster marker genelists (Additional file **4**)  Additional file 4: Spatial transcriptomics cluster marker gene lists
Genes (228): MIF, C12orf57, RPS9, NOP53, JUNB, DCN, SPON2, IGFBP5, RPL8, COL20A1, NRP1, S100A13, S100A6, CD81, LMNA, LRRC32, RPL3, NDUFA11, EHD2, RPS15A, NME2, NNMT, PER1, NENF, PRDX5, CCN2, EMP1, CFD, PKM, ISLR, SERPINH1, ADIRF, FBLN2, PLD3, GSTP1, RPL41, RPSA, CD151, FOSB, SOD3, MXRA8, RPS2, SERPING1, PTGIS, CSPG4, EFEMP1, IFITM2, TNXB, MGAT1, HSPB1, RPLP1, NPDC1, IER2, MAZ, RPL13A, PTCH2, ARL6IP4, RPS26, ENG, PCOLCE, MYO1C, RNASEK, LTBP4, CCL21, CEBPD, SFRP4, MRC2, NR4A1, RNASE1, RPS16, PDGFRB, NOTCH3, FCGRT, NUPR1, THY1, FMOD, CSRNP1, PFN1, RPL18A, PLAC9, EFEMP2, MFAP5, MFGE8, C3, C1QC, LRP1, PHLDA3, SERPINF1, SELENOW, GSN, LTBP2, MYL9, MFAP4, BSG, RPL28, RPS11, FTL, MGP, COL16A1, S100A11, COL6A2, IFITM3, AXL, COL6A1, CYBA, ELN, CAPNS1, ZFP36, EEF1G, GGT5, RPS19, MVP, HSPG2, CCL14, CRIP1, THBD, GUK1, EMILIN1, S100A10, CD248, FBLN1, C11orf96, TMSB10, LSP1, ARHGDIA, POLR2L, S100A4, TPSB2, THBS4, PPDPF, PTMS, H1-10, RABAC1, SLIT3, PEAR1, FOS, UBB, RPS10, EMP3, COL18A1, NBL1, SVEP1, ID3, RPL13, LY6E, FAU, RHOC, DDAH2, SERF2, CLEC3B, SLC29A1, HIC1, CCDC80, LGALS1, CPXM2, LGALS3BP, LAMB2, C1R, CYGB, MXRA7, RPL18, RPS18, VSIR, TMEM119, CD99, COL1A1, RPS28, SH3BGRL3, LAMTOR4, RPL10A, RPS5, GPX4, CFH, VEGFB, TSPAN4, TYMP, RPS27, MZT2B, RPS14, ELOB, AEBP1, LTBP3, FLNA, RPL35, COX6B1, CXCL14, INMT, TIMP1, TAGLN, SSR4, NDUFA13, TPPP3, ACKR1, MEGF6, RPL19, CST3, HCFC1R1, GNB2, IGFBP7, FBLN5, CLIC1, CCN1, MT1X, CCN3, RARRES2, CCDC85B, PTGDS, CD14, CCL2, HTRA3, EGFL7, RPL17, GADD45B, RPS3, KLF2, RPL10, RPL29, RPL36, RPS15, CAVIN3, PODN, CRABP1, DUSP1, BGN, SMOC2, APOE, PI16, SELENOM

Column: 40478_2023_1639_MOESM4_ESM.xlsx-9-gene
Caption: characterized using two techniques. Jaccard analysis to compare ST cluster marker genelists (Additional file **4**)  Additional file 4: Spatial transcriptomics cluster marker gene lists
Genes (14): S100A4, DUSP1, RPS27, FOS, FOSB, IGFBP5, CXCL14, RPL36, CFD, FAU, HBA2, HBB, RPL18A, HBA1

Column: 40478_2023_1639_MOESM4_ESM.xlsx-10-gene
Caption: characterized using two techniques. Jaccard analysis to compare ST cluster marker genelists (Additional file **4**)  Additional file 4: Spatial transcriptomics cluster marker gene lists
Genes (185): MYO1C, VSIR, FHL2, TUBB, RPL37, A4GALT, TIMP3, RPL19, TAGLN, RPL36A, LAMB2, KLF5, FIBIN, RPLP1, UBB, DSTN, ACTN4, CTNNB1, PRAP1, PTMS, RPS20, JAG1, ITGBL1, TNS1, ADIRF, CRABP2, COLEC12, ITM2B, PAPLN, ALDH1A3, CAV2, GPC1, TNC, GSTP1, SDC2, CHRDL1, RPS18, ACTG1, MYL6, NGFR, SMOC2, SFRP5, PKM, TENM2, CAV1, RPS14, AQP1, CRIM1, CD99, C19orf33, CCN1, NFKBIA, FLNA, KLF2, CCDC3, MEOX2, FOXD1, TGFBI, RPS16, PPP1R12B, CYTH3, SYNPO, SERPING1, YWHAE, LEPR, TM4SF1, GAB1, AKAP12, DCN, CLDN1, TLE5, RFTN1, TIMP2, MFAP5, PKDCC, CALD1, RPS27, DPYSL3, MYL9, TMSB4X, RPL4, MGP, NME2, RPS23, LY6E, FGFR1, TPM1, VIM, CLIC5, PRELP, RARRES2, PTCH2, GPC3, FRZB, CITED2, MATN3, CSRP1, ITGB4, NOTCH3, KTN1, SFRP4, NISCH, S100A6, RGL1, FLRT2, DKK3, MRAS, CNBP, ANXA2, ELOB, RPL10A, PRDX1, LMO7, PTCH1, FGL2, TNXB, BGN, IFITM2, ECRG4, IGFBP7, ITGA6, RPL13A, BNC2, LRRC32, CLTB, PARVA, RAI14, CEBPB, THBS4, NRP2, FOXS1, RPS8, IGFBP6, SLC2A1, GAS6, RPS6, LTBP4, TLE2, PEAR1, SELENOP, ACTB, DHRS3, NR2F2, CD63, AHNAK, SLC22A3, FZD2, EEF1A1, EFNB1, ANXA11, SBSPON, RPL34, PROS1, COL16A1, MYL12B, TJP1, DUSP5, SDCBP, CLDN11, FLNB, PTGDS, RPL41, TMSB10, PLEKHA4, LRP1, FZD1, MXRA7, CNN2, CDH11, ALLC, S100A10, OAF, TCF4, ACTA2, CCN2, TPM4, THBS1, LTBP2, NAP1L1, CAVIN1, PHLDA3, MATN2, SLC29A1, LAPTM4A, LUM

Column: 40478_2023_1639_MOESM4_ESM.xlsx-11-gene
Caption: characterized using two techniques. Jaccard analysis to compare ST cluster marker genelists (Additional file **4**)  Additional file 4: Spatial transcriptomics cluster marker gene lists
Genes (102): RNASE1, PNPLA2, RPL21, GLUL, PLIN4, RPS23, RPL39, ADIPOQ, RPS21, S100A4, MT-ATP8, TPT1, RPS14, RPL26, AGPAT2, MGLL, ALDH2, LIPE, RPS28, AOC3, RPS12, RPL11, MT-CO3, RPS27A, FOS, DPT, PPP1R1A, RPL38, CIDEC, FASN, TXNIP, S100A10, RPLP2, RBP4, RPS6, RPL32, RPL37A, SCD, MT-CO1, RPS24, PRKAR2B, MT-ND2, CCDC80, CXCL14, FABP4, ADIRF, PLIN1, RPS3A, RPL10A, RPL13A, RASD1, GPX4, CD36, PABPC1, ADH1B, RPL37, RPL30, APOE, DUSP1, COX4I1, GPAM, G0S2, CFD, UBB, RPL14, ZFP36, CFH, LPL, CAV1, RPL23A, RPS20, JUNB, MT-CO2, FTH1, RPL27, RPL9, MT-ND1, AKR1C1, ACSL1, EIF1, RACK1, MT-ATP6, RPL23, EEF2, RPS27, MT-ND5, PLAAT3, RPL6, RPL35, RPS13, RPS18, RPS8, CXCL12, MT-ND4, FHL1, RPL35A, RPS15A, MT-ND3, MGST1, GPD1, RPL7, MT-CYB

Column: 40478_2023_1639_MOESM4_ESM.xlsx-12-gene
Caption: characterized using two techniques. Jaccard analysis to compare ST cluster marker genelists (Additional file **4**)  Additional file 4: Spatial transcriptomics cluster marker gene lists
Genes (63): TCAP, MT-CO3, ACTC1, FOS, ACTN2, MUSTN1, STRIT1, LMOD2, MT-CO2, TNNT1, MYL12A, SLN, KLHL41, SYNPO2, FLNC, ANKRD1, MYL1, LDB3, CRYAB, MYL6B, MYH3, CKM, TRDN, CSRP3, MYL3, PDLIM3, DES, TNNC1, CA3, TPM3, XIRP2, ATP2A2, NRAP, COX6A2, AHNAK, TPM2, CCDC80, MT-ND1, MYL2, ACTA1, ZNF106, FHL1, CFH, MT-ND3, MYBPC1, MT-CYB, MYH7, MT-ND4, MT-ATP6, YBX3, MT-CO1, NEB, MB, IGFBP5, HSPB6, CXCL14, TNNI1, CMYA5, MT-ND5, TTN, PDE4DIP, SLC25A4, MT-ND2

Column: 40478_2023_1639_MOESM4_ESM.xlsx-13-gene
Caption: characterized using two techniques. Jaccard analysis to compare ST cluster marker genelists (Additional file **4**)  Additional file 4: Spatial transcriptomics cluster marker gene lists
Genes (16): CCL19, CX3CR1, C3, LAPTM5, HLA-DPA1, CD52, PLEKHO1, GPR34, IGSF6, HLA-DQA1, CORO1A, HLA-DRB1, HLA-DRB5, CD74, HLA-DPB1, CCL21

Column: 40478_2023_1639_MOESM4_ESM.xlsx-14-gene
Caption: characterized using two techniques. Jaccard analysis to compare ST cluster marker genelists (Additional file **4**)  Additional file 4: Spatial transcriptomics cluster marker gene lists
Genes (310): EEF2, LTBP4, CCN1, MIF, MB, RPS4X, RPS11, RPS17, CALM2, APOD, IGFBP4, RPS29, TPM2, TIMP2, PKM, TOMM7, RPSA, SELENOM, CYB5R3, RHOB, C11orf96, IER2, JUNB, CALR, TPI1, SERF2, RPL32, RPL41, MYL12B, RPL8, MYL2, GNAS, GNAI2, CRIP1, S100A6, UBA52, CXCL14, ZFP36, RPL7A, RPS27A, C12orf57, TNXB, RPL12, COX7A1, CLU, ACTN2, MT-ND3, MYH7, RPS5, ENG, HSP90B1, GAPDH, CFH, TPM3, MYL6B, IFITM2, FTL, COL4A2, PSAP, PRDX5, MT-ND1, CEBPD, TNNT1, NDRG1, MT-ATP6, RPL29, MT-ND5, MYL9, LMNA, BSG, TPT1, FLNA, HMGB1, RPL5, CFL1, OAZ1, ARF1, CCNI, PTGDS, ADIRF, RPL22, CSRP1, RPS20, MRPL48, ATP5F1B, RPL19, RPS14, RPS16, UBB, ENO1, GSN, ACTA1, RPS27, TUBA1B, FTH1, CTSD, EEF1B2, RPS25, GSTP1, RPLP0, NME2, RPL37, RPS8, ATF4, PI16, COL6A1, JUND, RPL17, COX6C, MYH9, RPL15, NR4A1, ATP5ME, RPS15A, TUBB, SPON2, PTMS, FLNC, ITM2B, B2M, LGALS1, MT-CO1, NRAP, COX5B, S100A10, CAVIN1, HSPB1, SELENOW, RPL7, RPS24, HNRNPK, COXFA4, EDF1, RPL27, LGALS3, ANXA2, CD59, RARRES2, IFITM3, SH3BGRL3, RPL36A, RPL9, GLUL, BGN, RPS10, RPLP2, RPL18A, CA3, RPS12, RPL35, RPL23A, CKM, PRPF4, ACTB, MYL11, POLR2L, KLHL41, MYL6, DUSP1, ZFP36L2, DOCK6, CD81, HNRNPA2B1, RHOC, TGFBI, RPL30, UQCRQ, RPS15, STRIT1, COX7C, UQCRB, PLAC9, FAU, RPL28, RPLP1, SERPINF1, TNNI1, SPARCL1, TMSB10, P4HB, RPL36, RPL35A, MYL12A, ELOB, EGR1, FOS, RNASE1, EMP1, COX8A, UQCR11, MXRA8, HLA-A, RPL34, MT-CO3, RPL38, RPL4, AEBP1, GABARAP, NOP53, RPS9, CHCHD2, RPS6, RPL23, EIF4A1, H3-3A, MT-CYB, RPL3, PPDPF, EEF1D, AQP1, CRYAB, MGP, HSPG2, CNN3, PLEC, FHL1, RPS26, RPS18, NDUFA13, CD63, RPL39, PPIA, COL3A1, IGFBP6, COL6A2, THY1, RPL13A, RPS21, TIMP3, SRP14, RPL10A, COL4A1, AP2M1, RPL11, PCBP2, PFDN5, EMP3, LY6E, UBL5, RPL6, RPL13, RPL26, EEF1G, RACK1, RPS2, CFD, RPS3A, CASQ1, MT-CO2, MT-ND2, DES, ISLR, NEB, RPS28, SLC25A6, GPX4, RPL27A, TNNC1, SERPING1, ACTG1, SQSTM1, TAGLN2, ANXA5, COX4I1, HLA-C, TTN, RPL31, RPL18, RPS23, YBX1, HSPA8, SYNPO, CAPNS1, UBC, CIRBP, RPS7, KLF2, RPS19, MORF4L1, RPL21, MYOT, S100A11, TMA7, HNRNPA1, ACTC1, MYH3, NACA, MAP4, RPL24, ATP5F1E, HSP90AA1, PCOLCE, VIM, RPL37A, RPL14, TLE5, YBX3, TCAP, RPS3, TXNIP, RPL10, SOD3, MCL1, RPS13, CD99, TIMP1, MT-ND4, S100A4, MYBPC1, TPM4
